Source: Rummagene, which extracts columns of genes from supplementary tables. Genes are given as human symbols even where the study used another organism, and not in the table's order.

Genes (8): A2M CCDC80 CD44 ICA1 LCP1 LRP1 SAMD9L ST18
Column: cmar-12-11973.nxml--Gene_Symbol
Caption: LUAD were validated at an exonic level including splicing index through HTA array2.0 data (**Table 4**)  Differential Splicing Index (SI>10) Based Fold Change (FC>10) of Transcripts Which Showed Differential Expression at Gene Level Both Through HTA 2.0 Array and NanoString-Based Approach in LUAD versus LUSC at Exonic at p and FDR p=0.001SAMD9LA2MCCDC80LCP1HLA-DRB1; HLA-DRB3ST18ICA1HLA-C; HLA-BCD44LRP1

Paper: PMC7685366
